Paper: PMC10224926 (part 2 of 2)
Source: Rummagene, which extracts columns of genes from supplementary tables. Genes are given as human symbols even where the study used another organism, and not in the table's order.

Column: 41467_2023_38886_MOESM7_ESM.xlsx-Figure_1_-_Panel_e-features_plot
Genes (15): APOE, C1QB, CD14, CD19, CD3D, CD8A, CLDN5, DES, GNLY, MS4A1, MYOD1, MYOG, PAX5, PECAM1, VWF

Column: 41467_2023_38886_MOESM7_ESM.xlsx-Figure_2_-_Panel_b-features_plot
Genes (37): APOC1, APOE, C1QA, C1QB, C1QC, CCL2, CCL3, CCL4, CCR5, CD14, CD163, CD1C, CD68, CD74, CD83, CLEC10A, CLEC9A, CX3CR1, FCER1A, FCGR3A, FCN1, FLT3, GPNMB, GZMB, HLA-DQA1, IL1B, IL3RA, LAMP3, LILRA4, LYZ, MAF, MRC1, S100A8, S100A9, SPP1, TNF, VCAN

Column: 41467_2023_38886_MOESM7_ESM.xlsx-Figure_2_-_Panel_f-features_plot
Genes (32): CCL4, CCL5, CCR7, CD3D, CD4, CD40LG, CD8A, CX3CR1, FCGR3A, FOXP3, GNLY, GZMB, GZMH, ICOS, IFI44L, IFI6, IFIT1, IFIT3, IL2RA, IL7R, KLRB1, KLRC1, KLRD1, LEF1, MX1, MX2, NKG7, PRF1, SELL, TCF7, TNFRSF4, TNFRSF9

Column: 41467_2023_38886_MOESM7_ESM.xlsx-Figure_3_-_Panel_a_right-Unnamed_0; 41467_2023_38886_MOESM7_ESM.xlsx-Supp_Figure_7_-_Panel_a-Unnamed_0
Genes (89): ACTC1, ACTN2, ADGRB1, ANLN, ARPP21, AURKB, B2M, B4GALNT3, BCAT1, BIN1, BIRC5, C1orf105, CASS4, CAVIN1, CDH15, CDK1, CENPF, CENPU, CHRNA1, CHRND, CKB, COBL, COL1A1, COL1A2, COL3A1, COL4A2, COL5A2, COL6A1, COL6A2, COL6A3, CREB3L1, DCN, ELFN1, EMP1, FGFR4, FLNC, FN1, FNDC5, FTL, GPC3, H2AZ1, H2AZ2, H4C3, HMGA2, HMGB1, HMGB2, ITM2C, KCTD12, KIF11, LGALS1, LOXL2, LRP1, MEF2C, MKI67, MMP2, MTSS2, MYH3, MYL1, MYL11, MYL4, MYOD1, MYOG, NCAPD2, NGFR, NNAT, NUSAP1, OLFML2B, POSTN, PRC1, PXDN, RASSF4, RRBP1, RRM2, RYR1, SEPTIN4, SNTB1, SPARC, STMN1, TGFBI, TIMP1, TMPO, TMSB10, TMSB15A, TNNI1, TNNT2, TOP2A, TPX2, TTN, TUBB

Column: 41467_2023_38886_MOESM7_ESM.xlsx-Figure_4_-_Panel_a_right-Unnamed_0; 41467_2023_38886_MOESM7_ESM.xlsx-Supp_Figure_7_-_Panel_c-Unnamed_0
Genes (87): ACTC1, AHNAK, ANLN, ARHGAP11A, ASPM, AURKB, B2M, BIRC5, BLCAP, BUB1B, CALD1, CDCA4, CDK1, CENPE, CENPF, CHRND, CKAP2, CKB, COL4A1, COL4A2, COL5A1, COL6A1, COL6A2, DLC1, DMPK, EEF1A1, EMC10, EPAS1, FLNC, FNDC5, GBP2, GPC3, GPC6, GTSE1, HES1, HEY1, HJURP, HMGB2, HSPB1, IFITM3, INPPL1, ITIH5, JUN, KIF11, KIF14, KNL1, LMF1, MKI67, MXD3, MYL4, MYOG, NCAPD2, NES, NFIA, NOTCH3, NUF2, NUSAP1, OBSL1, PARM1, PDGFA, PDLIM3, PDLIM4, PEG10, PLS3, PRRX1, PSEN2, RACGAP1, RASSF4, RRM2, RYR1, SDC3, SELENOW, SEMA6A, SIRT2, SKA3, SLC27A6, SMC4, SOX8, TACC3, TNNI1, TNNT2, TOP2A, TPX2, TROAP, TTN, ZBTB18, ZBTB20

Column: 41467_2023_38886_MOESM7_ESM.xlsx-Supp_Figure_3_-_Panel_e-ligand
Genes (30): ALCAM, APP, ARF1, BAG6, C3, CADM1, CCL2, CD99, CLEC2D, COPA, CXCL12, DLK1, DLL1, EFNB1, EFNB2, FAM3C, GRN, HEBP1, JAG2, MDK, NECTIN3, PGF, PTN, RARRES2, RPS19, SEMA3A, SEMA3C, SEMA4C, VEGFA, VEGFB

Column: 41467_2023_38886_MOESM7_ESM.xlsx-Supp_Figure_3_-_Panel_e-receptor
Genes (31): C3AR1, C5AR1, CADM1, CCR2, CD6, CD74, CLEC2D, CMKLR1, CRTAM, CXCR3, CXCR4, EPHB1, EPHB6, FPR3, HLA-C, KLRB1, LAMP1, LRP1, NCR3, NOTCH1, NOTCH2, NRP1, NRP2, PDCD1, PILRA, PLD2, PLXNB2, SORL1, TIGIT, TNFRSF1A, TNFRSF1B

Column: 41467_2023_38886_MOESM7_ESM.xlsx-Supp_Figure_5_-_Panel_d-Unnamed_0
Genes (124): ASCL2, ATF4, BACH1, BCL3, BCLAF1, BHLHE40, BRF1, CEBPB, CEBPD, CREB3L1, CREB3L2, CREB5, CTCF, CUX1, DDIT3, E2F1, E2F2, E2F3, E2F7, E2F8, EGR1, EGR2, ELK3, EMX2, ERG, ETS1, ETS2, ETV4, ETV5, ETV6, EZH2, FLI1, FOSL1, FOSL2, FOXM1, FOXO3, FOXP4, HCFC1, HDAC2, HESX1, HLF, HMGA2, HOXA11, IRF1, IRF7, IRF8, JDP2, KDM5A, KLF10, KLF13, KLF16, KLF2, KLF5, KLF6, KLF7, LHX8, MAFF, MEF2A, MEF2C, MEF2D, MEIS2, MXI1, MYF6, MYOD1, MYOG, NANOS1, NFAT5, NFATC2, NFKB2, NFYB, NKX6-2, NR1H3, NR2C1, NR2F2, NR2F6, PATZ1, PHF8, PLAG1, POLE3, POLE4, POU3F3, PPARA, PRDM1, RAD21, RARG, RCOR1, RELA, RELB, REST, RFX5, RUNX3, RXRG, SMARCA4, SOX4, SOX6, SOX8, SP1, SP2, SP3, SP9, SREBF1, SREBF2, SRF, STAT1, STAT2, STAT3, TCF12, TCF3, TFAP2A, TFDP1, TGIF1, THRA, TP73, TWIST1, VEZF1, WRNIP1, XBP1, ZBTB7A, ZBTB7B, ZEB1, ZNF143, ZNF281, ZNF467, ZNF502

Column: 41467_2023_38886_MOESM7_ESM.xlsx-Supp_Figure_6_-_Panel_c-Unnamed_0
Genes (73): ALX4, AR, ARID3A, BHLHE41, CREB3L1, CUX1, DBP, E2F7, E2F8, EGR1, ELF1, ERG, ESR2, ESRRG, EZH2, FLI1, FOXC2, FOXD4, FOXD4L1, FOXD4L5, FOXD4L6, FOXF2, GATA2, GTF2F1, HEY1, HOXB13, IRF2, JDP2, JUN, KLF4, KLF5, KLF6, KLF9, MEF2C, MEIS3, MSX2, MYF6, MYOD1, MYOG, NELFE, NFKB2, NR1H2, NR1H3, NR2F6, PAX3, PAX7, PGR, PPARA, RARA, RELA, RFX5, RUNX3, RXRA, RXRG, SAP30, SNAI1, SOX6, SOX8, SRF, STAT1, STAT2, STAT3, TAF7, TBX15, TCF12, TEAD4, TET1, TFCP2L1, TWIST1, XBP1, ZIC1, ZMIZ1, ZNF143
